Paper: PMC13604228
Gene lists read by software from the paper's tables and supplementary files (Rummagene). Names were converted to human gene symbols, whatever the organism studied; row order is not kept.

Column: v1.xml-Table_2-Variable
Genes (10): BLM CDC27 CTNNB1 KRAS MLH3 MSH3 PIK3CA POLE PTEN TP53

Column: v1.xml-Table_3-Variable
Genes (7): BLM CDC27 MLH3 MSH3 PIK3CA PTEN TP53
